Paper: PMC3236216
Gene lists read by software from the paper's tables and supplementary files (Rummagene). Names were converted to human gene symbols, whatever the organism studied; row order is not kept.

Column: pone.0028768.s003.xlsx-D2_PS1-LS1-Unnamed_7
Caption: animals at 2 dpi. Full lists of differentially expressed transcripts are available in Supplemental **Table S3**  Differentially expressed genes detected by the microarray (q value<0.05 and fold change>1.5 or <0.667).(XLSX)  Click here for additional data file
Genes (178): ITPRID2, LRRK2, ENDOD1, NFKBIA, UBE4A, PICALM, ADAMTS10, BLTP3B, C5orf15, ARPC5, KRR1, SLC25A5, RCBTB2, PLGRKT, JAK2, MED18, C14orf119, UBE2D3, SERINC1, RAB24, GMCL1, HPSE, ASRGL1, IFRD1, CYBA, RABL3, SLC71A2, SEC22B, PARP9, PPP4R3B, SNAP23, GLA, SPTLC1, TOPORS, HSD17B7, C1orf210, SERP1, MS4A8, MACROH2A1, TENT5C, ANXA1, FOXO1, STX7, ACSL4, PSMB4, CD55, RPL8, MAD2L1BP, ZFAND5, PIK3AP1, SFT2D1, KLF10, ZSWIM6, TRMT1L, CSTA, KPNA4, ATP6AP2, CENATAC, TMBIM4, UGP2, TOGARAM1, CYB5R4, CTSS, CHD1, LY96, DEGS1, ABI1, TMED7, H3-3B, MEMO1, QKI, UCP2, LIN54, ATAD1, GPN2, OSBPL9, TIA1, RPS6KC1, EFR3A, CGGBP1, PALM, MTDH, SHARPIN, MAK16, RALGDS, CASP4, KYNU, NDUFB6, PTPN12, SH3BGRL, RPL28, KCTD12, SHOC2, ATG3, CAPZA2, EP300, ZYG11B, FCHO1, DNAJB2, SRP14, GAD2, OSTM1, TMEM41B, SNX2, ACTR3, DNAJC25, HOXA10, PXK, PSMC2, TXNL1, SEC23B, ANKRD27, CHIC2, RTCB, DCAF5, FOXN2, TCEA3, MGST1, ATP1B3, NELFCD, ABHD13, PTBP1, SETDB1, SOD2, METTL9, APC, RANBP10, CSNK1D, MFAP1, PELI1, IFI35, HACD4, REEP5, PPWD1, KIAA1191, NABP1, HSPA9, SP3, SUCO, SLU7, BTBD10, KCNJ2, DNAJA1, TXNDC16, PSMA2, RAB11A, NDEL1, TJP2, PCNT, KIF1B, NDFIP1, PSTPIP2, RBM8A, TMX3, STX12, KLHL9, SCYL2, IGLL1, PRPF18, PAG1, SYP, RAB8B, NDUFAF2, GSKIP, TLNRD1, TXN, PPP1R12A, MED13, GART, ASAH1, CEBPG, P4HA1, OCIAD1, ACTR10, USP45, RARS2, COXFA4L3, SUPT4H1

Column: pone.0028768.s003.xlsx-PS1_D2-D0-Unnamed_7
Genes (1579): POLR2J, GNG2, ABHD12, HNRNPLL, PGLYRP1, UBN1, FOLR1, LGALS3, MYD88, LENG1, PIK3AP1, IDI1, PRDX1, NDUFB3, ANKFY1, GAPVD1, BAZ2A, SFT2D2, MSN, SPRING1, MYO5A, DYNC1LI2, TOGARAM1, LTBR, EMC3, ART5, FCER1G, KATNBL1, NMI, BUB1B, LEF1, FAM20C, ZNF148, SGTA, NIT1, HACD4, PPP1R3B, URM1, IGLL1, GRB2, SKIC2, DCXR, IL18BP, TWF2, GGA2, VPS53, TPCN2, BLOC1S5, CSRNP2, ZCCHC18, SYK, NSD1, PHOSPHO1, GBE1, NECAP2, SCARB1, SLC33A1, RGL2, QPCT, STBD1, GPRC5A, CD63, IK, FBXO9, PKM, CLDND1, CNN2, PRSS2, ALAS2, CD47, SGPL1, GNPDA1, TMEM87A, THBS3, WDR45B, PIM3, ACSL4, NDFIP1, TAP1, DNASE1L1, CD164, TENT5C, LAMTOR1, FBXW2, SLC15A3, CCDC6, ACP2, B9D2, ZNF318, SLC25A10, NIPBL, EEF1A1, TRANK1, CCDC28A, BLTP3B, HSPA5, KDM4B, DSTN, ETV6, FNDC3B, PSMA2, S100A9, C1QTNF5, CALR, RBPJ, ATP6V0E1, BLOC1S6, DESI2, TOP1, SLC44A2, FBXW11, BBX, SOD2, CHD1, TCN1, LYZ, TMEM248, PPP1R11, ASAH1, KLHL25, GOLGA3, E2F3, ATP5IF1, ADA2, VMA12, SMAP2, CEBPB, FHOD3, SEC61B, DHX9, PFKFB4, RABAC1, SHOC2, MMP9, LCP2, SRGAP3, MAPK8IP3, SEC61G, CSTB, SRGN, CLDN10, CDC42SE1, CARTPT, OR8A1, MGST1, LITAF, SQOR, HSPE1, CYB5R4, RHBDD2, LRRFIP1, MRPS34, MPZL1, TLR4, MAEA, MYBPH, BACE1, CHMP5, H2BC9, DSC2, MSRB1, RAMP2, FBXO5, SAP30L, CFD, RNPEP, RNPC3, ST3GAL4, LDLR, FAM43A, CAMKK1, PAN2, UFC1, FGGY, TRAK2, TPM3, ANXA1, TMTC1, CGGBP1, ATG12, RAC1, CENPU, COA3, TBXAS1, ARHGAP27, RNF181, CCNG2, XKR8, LASP1, HIPK2, MACF1, ARHGAP26, TTC13, SQLE, ENDOD1, NUCB1, MVP, LIN54, FES, PSMA1, GADD45A, SHKBP1, HACD2, WDFY3, CDIPT, FKBP11, BROX, PSMD7, MAD2L1BP, STX11, FXYD3, ABCB7, NPC2, ISY1, SLC2A3, DPYD, NFKBIZ, DGAT2, TIMP2, FBXL5, SLC25A28, BMP2, PPP2R5A, RALGPS2, ALCAM, NR1H3, MTDH, STXBP2, TMBIM6, KYAT3, FCGR2C, RNF216, MRPS18A, DBNL, TRIB1, GLUL, TANK, SAR1B, COL3A1, ETFBKMT, PML, TBK1, CCRL2, TMEM127, BRI3, SERPINH1, CDC42SE2, RAB8B, ZNF281, FBXW4, FAM117A, DDI2, EFCAB14, GYG1, HM13, HEATR5A, SCPEP1, POLR3GL, PIP4K2B, CTNNA1, TFPT, P4HA1, HAS3, CRISPLD2, RBM8A, STARD7, PLOD3, PSMB6, IFNAR2, EIF2AK2, ANP32E, NR4A3, MYO5C, ALAD, TPRG1L, PGS1, ACSL5, SS18L2, FLOT2, CYBA, IQGAP2, IL18, SNW1, ZNF143, ADK, TMBIM4, NDUFA10, TFE3, CDS2, NCF4, JCAD, SH3BP5, SLC7A3, GRPEL1, DDAH1, PRKD1, ALDH2, IL10RB, C9orf78, PMF1, WDR46, COMT, SP3, ISG15, CCDC25, ASAP1, ENTREP1, JAK2, FASN, METTL9, KLF5, DMP1, MFN2, KLC4, BCL7C, GRN, CD9, OCLN, PRF1, MAK16, OSTF1, RIOK1, PARP12, TNK1, NCAPH2, SNX24, CSTA, FBP2, CD55, ENPP6, NDUFB2, MMP8, KEAP1, RHOJ, BCL2L1, NR1H2, SREK1IP1, ALDOA, GPX5, SNX2, ARID3A, ATP11A, ARAP3, ETV1, SLC6A17, DERL2, TRIP12, COMMD9, MAGI3, PFDN5, CYRIB, POGLUT1, VPS26B, SLC39A1, CPLANE1, SLC2A5, MARCKSL1, MSS51, GADD45B, ELP1, IRF1, STK17A, HEATR1, CKAP4, TGFBI, SNX10, RASSF4, ZNFX1, RNF130, LIMS1, SLC39A7, RAB24, PSME1, DGAT1, CAPG, IL4R, IFI16, FNBP1, VPS54, ADAM9, PTBP3, TRIM16, DECR2, EPB42, ALOX5AP, RBM19, COXFA4L3, TEKTIP1, KIF1B, CLIC1, YWHAQ, PKP4, PARP9, PRR29, PPIL2, USP25, CKS1B, TTC9, SIGLEC9, RHOBTB1, BSCL2, KCTD12, TSPYL1, AHSP, LMBR1, B4GALT7, MAP3K7, PSMB2, AATF, SERPINB1, LRRC8A, SOS2, IRF9, SDHC, PSMB10, CTPS2, IL13RA1, CYFIP1, USP15, MIDN, SERTAD1, ARHGAP30, SRPX2, AP2S1, CHMP2A, PHF23, TXNDC16, KIAA1549, SEMA4A, RETREG1, EIF4G3, SERINC3, FGD4, CARD19, PLAGL2, PCK2, SUPT6H, AIF1, TOR1AIP2, ABI1, ITIH1, SCAMP2, COPS9, NECAP1, IL1RN, PLPP1, FOXN2, RHD, SYCE2, GNS, GMIP, GPR160, HFE, SIPA1L1, FAM91A1, TNNI1, ARG2, BIN2, DBP, CHD6, MXD1, SC5D, LAMP1, BNIP3L, PPP2CB, ANKRD13A, TIPE2, UBXN4, CWC25, PTPN1, MAFB, LPCAT4, IQSEC1, ZNF638, PLA2G12A, ORAI2, COX6B1, SKP1, ID2, ASCL2, EMC2, PJA2, ARPC5, LGMN, STX4, TXNDC12, PPA1, NLN, GRAMD1A, PDXK, PCF11, LRRK2, BATF3, RNASE4, MPV17, PSMC2, MED13L, H2AC6, IRS2, WARS1, RBKS, PAQR8, NDEL1, ZNF324, GDI1, SNX6, RNF34, IGSF1, RPS19BP1, GPR108, SPIN1, SEC23B, OSBPL2, S100A11, RAB6A, SLC71A2, VPS4A, WDR83OS, DOK3, CYSTM1, ARF6, SLC11A1, PALB2, SGMS1, GPANK1, ISCA1, GABARAPL2, NSD3, PTK2B, PNPLA6, NUMB, CDK19, MS4A8, SGK3, KPNA1, GPD1, DDA1, RNF13, CD40LG, BLVRB, PAM, AGTR2, SLC61A1, PTPN12, ARHGEF10, GPX3, SMOX, DAPL1, AMT, TRAPPC8, SNX18, C1QC, PAFAH2, POLD4, HSBP1, NMNAT1, CLGN, NDUFB10, ERP44, ATP1B3, HMGXB4, RTP4, OCIAD1, ACSL1, AGPAT2, ITPR3, GPX2, TGM1, RAB32, RNF121, GLIPR2, RNASEK, TACC3, CANT1, SOCS3, PSMF1, RFFL, PDE4B, TMEM39A, USP8, ANGPT1, THAP7, CCDC61, SH3BP2, DDRGK1, TREM1, GAB1, LIN37, BUD31, STMP1, CDKN2D, GOLGA2, HMGCL, PCNX1, CHI3L1, HNRNPH2, MIER1, PRDX5, PIK3CG, CASP1, ATP6V1A, AMBN, PTPN2, NUDT3, SOS1, SERPING1, LAPTM5, FNIP1, OAZ2, PCBD2, SPEN, SLC25A5, GJA4, TXN, MED13, RALB, SLC40A1, MAPK14, STAT5B, ACOT13, IFRD1, GMFG, GPATCH8, MBNL3, NDUFB6, GTF3C5, DNAJB11, FLOT1, STK40, C1orf54, RFESD, FLII, TAPBP, GTPBP1, AFF4, DEDD, ACER3, C1orf210, IPO11, ZDHHC18, ACAT2, TBL2, NFE2L1, ITM2B, FOSL1, CYBRD1, HSD17B7, RBM25, ZSWIM6, KLHL36, RIPK3, PFKL, GYS1, MTHFS, EIF4E3, DMTN, MIOX, BNIP3, GSKIP, STK24, EP300, VAT1, PTPRC, SIAH2, VIRMA, RPS6KA1, DLX6, UQCC2, KMO, CD163, TLR2, LYPLA1, EPB41, GAS7, DEGS1, C3orf38, NPEPPS, RAB31, CREBBP, ANO10, KLHL9, TADA3, CRAT, ST8SIA4, PGK1, MED27, GLRX, NDUFA2, PSMD8, CCR1, PUM1, AK1, WDR44, CDC37L1, TUBA1B, DHCR7, COL5A3, PITX2, NAGPA, PAMR1, FUT2, NEK3, RETN, ACVR1B, CCR5, NAGK, NFIC, UXT, LFNG, H2AZ2, RASSF2, CHRM2, COTL1, CYP2C18, PARP3, HBP1, ZC3H7B, NDUFB9, UBE2Q1, RAB1A, OAS1, PPP1CB, ARSA, APP, SYNJ1, FOXM1, UST, S1PR1, RPL10A, ASRGL1, ETFB, LRP10, CFP, POGLUT3, IFRD2, IRF2BPL, NCAPD3, MANBAL, AP2A2, ACTR3, AOAH, HBD, ENPP2, TRPC1, GRK3, SELL, GINM1, NFKB1, RNF114, MOCS1, IFT25, CRTC3, PNKD, ATP6V1F, MFSD1, PABIR2, SSH2, TLR9, NMNAT2, XPO7, ETHE1, VNN1, TBC1D1, RXRA, TOB1, ZP3, RRAS, G3BP2, TEX261, CCPG1, PSMD1, GTF2A1, PRCP, KYNU, IFIT3, IRF7, SUGP1, MOV10, VPS39, CYB561D1, WDR6, AFF1, PICALM, CSTF2, PDCD2L, MPP1, GOLGA4, NTAN1, ELL2, PSMB3, ARL6IP5, ELAVL1, ACTC1, FCN1, SENP2, CELF2, PRPSAP2, POLD3, FURIN, OCEL1, USP14, NSFL1C, ANG, ANTXR2, YAP1, UBXN2A, WDFY2, NOTCH2, CANX, KDM6B, MAD2L2, STXBP1, RHBDD1, PIK3R5, TNRC6B, GAB2, PSMA5, TRAPPC13, GPAM, CC2D2A, UBA1, LAMTOR3, ARL8B, PAPOLA, CAPZB, PLIN3, EBF1, PSMB8, KLF10, CREB3L2, LPAR3, GTPBP2, LARP1, FAM50A, SUPT4H1, WTAP, CSNK1D, SCARB2, TXNRD1, PAK1, STK3, CTSZ, CARS1, PNPO, SPINT2, TAOK3, ITGAV, ATAD1, FBXO36, ATP5MF, AGRN, RNF185, OTUB1, RAB5C, RCOR3, LRP11, RBM3, SLC39A5, YJU2B, CYP3A7, RNH1, REV3L, PIGC, LDLRAP1, GALNT11, CEP78, AK3, ATP6AP2, ATXN7L1, BASP1, SIN3B, MAP2K1, PHLPP1, ARG1, TNFRSF21, ATP6V1B2, SORL1, LAMTOR4, GOLPH3, GGPS1, RMND5A, FAM111B, UGCG, UBR1, JPT1, LONP2, UBE2R2, TMEM205, PPM1B, ATG3, TIMM8B, HK3, WLS, BLZF1, TFDP2, NDUFAF6, CAPZA2, TSEN34, CREM, CD27, NCOA4, SRXN1, PPP1R3D, HSD3B2, PM20D2, POLR2G, UGP2, TYROBP, AMOT, CFLAR, TRAF7, PLGRKT, INO80C, FARSA, SPI1, PLA2G6, CCDC124, KCNQ1, CD86, ZNF394, CSNK1A1, MAN2A2, RPL22L1, GNG10, TSPAN13, PLOD1, CXCL2, ATP5MC3, HDAC3, CAPN3, NAGA, RAB7A, OSTC, EXOC1, CNDP2, CSN2, EPB41L3, UBE2O, PSMA3, S100A12, PHGDH, CCDC62, NIBAN1, SH3BGRL, SERINC1, CALHM6, SULT1A1, PSME3IP1, DUSP5, JAK3, MSL3, BCL6, HBA2, CACNA1S, PDCD2, GLS2, RELA, F13A1, GTPBP10, BUB1, CNKSR3, HERPUD2, DHRS11, MITF, TET2, GAPDH, STAT1, SERPINF2, NCLN, S100A8, KHK, EMC7, KEL, MS4A4A, MED11, PPP4R2, MYO1F, HSPB1, ARHGEF2, CPT1A, VAPB, CLDN3, SLC2A1, TNFAIP6, DNM1L, SUSD6, MAP1A, AGO2, CTBP2, ARRB2, ORAI1, ATP5PB, SDHAF2, UBE2L6, ATP6V0D1, IGF2R, NAPEPLD, PRKAG3, SLA, SHFL, EPB41L4B, STAT2, PRXL2A, RNF170, EMILIN2, NT5C3B, TUT7, TGOLN2, TRIM5, GDF6, MRPS2, IFIT2, PSMA6, PSENEN, ARID5A, SSX2IP, SKAP2, G6PC3, REXO2, ATP6V1D, NDUFA8, LRRTM4, LAP3, H2BC21, HMOX1, PLEKHH2, SOCS6, ZNF75D, PPP4R1, ACTR1A, TCEA3, TREX1, CDA, ANXA4, CA2, TUFM, GCAT, KIF11, IFT80, IAH1, RERE, PPFIA1, FANCM, ACKR3, CSDC2, SMIM3, XRCC6, NHLRC3, B3GALNT1, AKAP13, STK38L, TSPAN2, KCNJ5, PTPN13, PLAA, UBAC1, AGFG1, FAM219B, PSME2, RAP2A, NEXN, FAH, RCBTB2, CASP8, NUDT1, PMM2, NELFE, CASP7, THBS1, AMPD2, GMEB2, PTPN4, TOPORS, PRPSAP1, STK10, GSDMD, SYP, MKRN1, MLYCD, SLC10A3, H2BC17, TSPO, STAU1, DPF2, HYPK, LCMT1, LONRF3, ARV1, MAPKAPK3, PDLIM7, RRP36, B4GALNT1, MAPK1, PLEK2, HAND1, NEK2, RET, ARHGEF10L, CAPN1, RHOV, ATP5F1E, CDC5L, MIMS1, EXOC7, COMMD1, NMRAL1, PAGR1, SBNO2, GPAT4, MVB12A, NABP1, FUNDC1, TM2D2, MZF1, ASXL2, MTHFR, SNAP23, TOR1B, IRF3, OCRL, ADIPOR1, IVNS1ABP, AFTPH, NEK6, SUPT3H, TNFSF10, DNAJA1, HEXB, THOC7, C1QA, TMED7, ASAP3, YKT6, POR, PSME4, PBXIP1, ATP6V1H, TSPAN14, CLN3, MTAP, COP1, BBLN, XPO1, ATP6AP1, PSD4, NIN, AKAP7, TEC, JARID2, KIFC3, PTCH1, CHMP4B, CASP4, SP2, FOXO3, CDC16, GRB10, BDH1, PRKAB1, IL1RAP, MARK2, C5AR1, MAPKAPK2, ABCB1, COPS7A, FGF7, ZZEF1, FAM241A, INPP4A, FAM174C, LPGAT1, PPIE, UBXN11, DACT1, LTN1, LMO4, PLEKHH1, TSKU, ARPC1B, H3-3B, HECW1, SLC7A6OS, LMAN2, AIFM1, UBE2D4, ACBD3, KLHL2, R3HDM4, MAP3K3, PSMA4, CAPNS1, CHM, INTS6L, GLYR1, IFITM3, MYO9B, NSMCE1, HAX1, CLIP1, RNF19B, PRKD3, MX1, FUCA1, STAG2, NIP7, CYB561A3, RBP1, DNPH1, ATP6V0C, GPN2, ATP2B1, RNF10, ALPL, ABCA1, LARP7, IFI35, ATP6V1C1, CCDC93, EIPR1, PXN, MED7, SEC61A1, RFX1, CYBB, SCYL2, WNT5B, RBM47, ENTPD1, VAV1, TALDO1, CD14, HAPSTR1, RAD51AP1, ALAS1, PHKA2, MRPL14, HCK, HES6, HERC6, CRADD, GNAS, ARFGAP2, REEP1, HELZ, TRMT1L, NOCT, SAMD9, LIF, NES, LGI4, FAF2, KRCC1, DPP3, NKAPD1, RNASET2, ETS2, NFIL3, PSMB7, MAX, PGM2L1, CDC42, SEMA3A, ADAM17, LRG1, OSBPL9, B4GALT5, REEP5, MEGF9, BAG3, MYO18A, KIAA0930, NPRL3, UAP1, PLEKHO2, STRADB, ADAMTS7, SMURF2, MBOAT7, ARIH1, B3GNT3, FBP1, SSH3, ARPP19, SLC25A39, PLA2G4A, SIRPA, MTCH2, STEAP4, CMTR1, LACTB, NFS1, IDH2, ABRAXAS2, UTP23, FECH, CSNK2B, LGALS9, IPCEF1, BPGM, TGFB3, ZNF622, CREBRF, GLMP, TRAFD1, CD180, SRGAP1, KRT15, DENND5A, KRT73, PEDS1, STXBP5, CCDC186, FTSJ1, GRTP1, ESR1, PREX1, TKT, IFFO2, TMEM120A, PPP4R3B, GMCL1, TCEAL2, ARPC4, WIPI1, IFNAR1, CUL1, NT5C, TRUB2, PTPA, CD300A, HOXA10, GPI, PSEN1, RAB5IF, SRGAP2, MAL, ZMYM6, KCNJ2, ACTR10, GSTP1, UBE2D3, RUNDC3A, NFKBIA, DERL1, ATF3, RPL35A, PSTPIP2, CD46, TBC1D15, SELENOI, PHF20L1, GBP3, UTP11, PTTG1, IGDCC3, ISG20, ATP5MC1, SEC24A, TIAM1, BRCC3, CBLL1, TENT5A, CD3D, KHNYN, BABAM1, PITPNA, SPINK4, NECTIN1, ACVR2B, COL2A1, MIB2, GK, CEP44, CDC123, UBE4A, LAPTM4A, LEMD2, GOLGB1, SF3B6, CYP51A1, MAP2K2, RAB10, OAZ1, MED10, PGD, VASP, TNFRSF1A, DYRK3, SLC16A3, EMB, CAMK2N1, GLRX5, DRAM1, PXK, TCIRG1, CAST, RHOC, CXCL16, PHF11, DDOST, NPL, DENND11, LPIN2, RGS2, CPEB4, RNF149, SNUPN, CST3, MSL1, GNB2, SGCD, VCAN, ARRDC4, PLEK, RANBP3, TTN, TMEM50A, NPM1, PELI1, AQP1, CST6, MCL1, INHA, SAT2, UCHL5, SERPINA3, NCOA7, CD247, YIPF2, CELF3, PRPF31, LAMP2, BNC1, TMEM70, PSMB9, TRPS1, ROCK1, PTPRJ, CYB5D2, SMC5, RBMS1, LRRC46, CALML4, ACSBG1, CD79B, ZC3H12C, MRPL10, RTF2, PDIA3, LIMD2, NCF1, DNAJC25, MSRA, DENND3, FZD4, CARD9, DIP2B, CDADC1, ANXA2, OSTM1, UROS, TINAGL1, GNAI3, LY96, B3GNT5, ARMC1, TIFA, APAF1, NKTR, CD109, WIZ, CCL8, NCAPG2, TMEM131, PPP1R12A, CPD, PTPN6, KIAA1191, TMED4, ATXN7, CCDC127, ACSL6, TNNI2, HAGH, TRIM21, DBF4, SRD5A2, BEND5, PSMB4, OR1M1, SDCBP, GIT2, NSF, CCNDBP1, OLIG2, RAB5B, TGFBR1, NFE2L2, MTURN, RANBP10, LAMTOR2, EDEM1, CEBPG, IPO8, PKN3, DPY19L4, ANXA5, TNFSF13, COL4A1, NARF, HSPA1A, CASZ1, TYK2, TOP6BL, MEMO1, CMIP, TJP1, LPAR6, DTX3L, PCSK2, CEBPD, SELENOT, KDM5B, ERCC3, MRPL15, NDUFB7, PTEN, TOX4, AGBL3, NCKAP1L, SNRNP35, ABHD5, DYM, OXR1, WFDC3, ZDHHC3, TOMM34, JUN, NAT9, LGALS1, CHPT1, PRRC2C, SP6, WASHC4, CAMP, UBR4, GNB1, UPP1, MLF1, TMEM123, ATP2A3, IFI44L, ZFAND5, MARCKS, COX20, PLXNC1, ATP6V0B, MXI1, PNKP, PSMB5, CD24, SNTB1, CEND1, SRI, CERT1, PACSIN2, CTSS, LMNB1, EPS15, GALK1, TFRC, CD44, GPD2, FAHD2A, RAB11A, PM20D1, MNAT1, TP53RK, SLC15A2

Column: pone.0028768.s003.xlsx-LS1_D2-D0-Unnamed_7
Genes (110): CSTF2T, ETFA, BTBD10, PTPN11, PPWD1, NUDT21, KIF15, NAPEPLD, AKAP8, CLINT1, TMED10, RBBP4, PRKAR1A, SRP9, AKT1S1, CCDC152, TLN1, CEP295, ZNF12, ZNF22, TGM1, HNRNPH1, ATF1, SEC63, QKI, ADNP, ADD3, RNASET2, MIB1, SBNO1, APC, UQCRB, ERBIN, CKS1B, CAMP, PTP4A1, CBX3, COX11, UBA3, CTNNB1, CDIN1, CNOT7, GOLM2, HMGB2, RANBP3, LIG1, CIPC, SRSF3, NNT, HNRNPA0, VPS26A, TXNDC9, KRTAP11-1, UQCC6, PTPRJ, GPN2, TNFAIP8, PSIP1, TYMS, RSL24D1, SRSF1, SMC3, SLC35A1, DCAKD, RBL2, RCHY1, TNRC6A, RHOBTB1, MSH2, RASGRP1, GART, EIF3A, TMTC1, DGAT2, GMNN, TAF1B, TADA2B, UBA2, TP53INP1, SMC4, MT1E, ARGLU1, PCLAF, LMBRD1, TRA2A, RRAS2, TFRC, MBNL1, DEK, SSB, UBE2V2, RMND5A, ATP11B, BRWD1, FKBP10, SYP, ZNF148, MAT2B, DR1, ABT1, CDK13, TM9SF2, RBM3, CSGALNACT2, RAP1B, C17orf75, NDC1, ATP6V1G1, LRRC42, OSBPL8

Column: pone.0028768.s008.xlsx-SNEA_PathwayStudio-Unnamed_6
Caption: specific sets of differentially expressed target genes were over-represented (p<0.05; Figure 6 and Supplemental **Table S8**)  The gene expression regulators whose targets were over-represented in the list of differentially expressed genes.(XLSX)  Click here for additional data file
Genes (188): FOXA2, NOG, TOPORS, HNF1A, KLF1, MGMT, CSF2, HSPB1, LEFTY2, NDRG2, PDGFD, PTH, TP53, TNFSF11, F5, CBL, ARG1, FOXC2, PAX6, TNFSF10, TRIB1, TFCP2, MAPK6, IGFBP1, IL1B, EDN1, IL6, NR1H3, AKT1, TGFB1, MAPK14, LAMP2, HSBP1, FOS, POMC, AKT2, NELFB, ATF6, GCG, TGFA, SNAP25, APC, TNFAIP1, IL10, TCF3, NFKB1, LPL, AGT, CBX3, SOX10, SMURF2, KDM6B, RAC1, PCYT1A, CTF1, MYOD1, CEBPE, MAPK8, HIF1A, WT1, ERBIN, PAK1, FEN1, NME1, SRSF1, CNPY3, HGF, CELF2, IFNA1, PIM3, LSM1, RAF1, PDGFB, IRF3, PRKCQ, TLR3, SNAI1, CAPN3, IL7R, STAT2, MAP2K4, SGK3, TXN, PXN, SOX6, DLC1, GH1, LAMP1, THPO, STAT1, PYCR1, DCX, PPP5C, CYBB, ANGPT1, PSME2, MAPK3, EIF2S1, YWHAQ, HDAC3, FLNA, CREG1, IL2, FOXA3, E2F3, SENP2, PLAUR, MAP3K1, ETV1, EGF, SMC2, BRAF, ATP2C1, DUSP6, IL2RA, TLR4, IFNG, SGMS1, RELA, FBP1, CREB1, ITGAV, CSPG4, NR1H4, CAMP, REL, NFIC, CDH2, LYZ, TNF, JUN, PRL, STAT3, MIF, CCND1, NFIA, WDR5, IRF8, RANBP3, ASIP, KL, SREBF1, MED13, IL6R, NCF1, STAT5A, MAP2K7, EXOC7, PPARD, SPI1, RECK, CEBPB, LY96, ANGPT2, GAPDH, IGF1, NFE2L2, FOXO3, E2F1, DCSTAMP, IRF9, EBF1, INS, SPEN, SCARB2, SOAT1, GMEB2, CHD8, STAG2, CTNNB1, KCTD12, IL7, F3, CSF1, BNIP3, CDKN2D, PDCD1, STAT5B, ACO1, CASP3, IRF1, NGF, WNT7A, CDKN1B, BCL2, LDLR, IL4, ATXN7

Column: pone.0028768.pdf-1-Gene
Genes (25): ANGPT1, NIBAN1, TGM1, TCEA3, IL1RAP, CD163, TLR4, MMP8, CSTA, TCN1, CASZ1, RETN, BATF3, EPB41L3, S100A9, ARG2, TNFAIP6, SOD2, C1orf210, MS4A8, S100A12, VNN1, DGAT2, ASRGL1, UPP1

Column: pone.0028768.pdf-2-Unnamed_3
Genes (9): KRTAP11-1, TAF1B, SYP, TMTC1, GPN2, TGM1, DGAT2, CAMP, BTBD10

Column: pone.0028768.pdf-3-Unnamed_3
Genes (26): ENDOD1, SERINC1, CASP4, DNAJA1, BTBD10, HPSE, RALGDS, NDUFB6, KIF1B, RABL3, MS4A8, USP45, GPN2, CD55, TCEA3, ASRGL1, SLC71A2, COXFA4L3, HSPA9, CSTA, RARS2, ABHD13, SEPTIN8, C1orf210, ITPRID2, SOD2
